Paper: PMC7221938
Gene lists read by software from the paper's tables and supplementary files (Rummagene). Names were converted to human gene symbols, whatever the organism studied; row order is not kept.

Column: molecules-25-01977.nxml--Unnamed_1
Caption: petroleum ether (SM♂L1) and diethyl ether (SM♂L2) on the S. molle (L.) male plant (**Table 2**)  Disk Diffusion Test (DDT) and Minimal Inhibitory Concentration (MIC) of S.molle (L.) leaf (from male plants), extracts and fractions (p values ≤ 0.05)FractionF1F2F3F4F5F6F7F8F9F10
Genes (8): F10, F2, ATP5PF, F5, F8, F7, F3, F9
